Gene lists read by software from the paper's tables and supplementary files (Rummagene). Names were converted to human gene symbols, whatever the organism studied; row order is not kept.

Genes (30): E2F7, DNTTIP2, CHST13, PLD3, RPL3, IL36G, TTC39B, HIGD1C, PTTG1IP, TMEM156, GNG8, PSMA4, GRINA, ZNF704, C17orf100, NTF4, CUL2, SLC25A44, GNA15, BANF2, MMP20, SETD5, PITPNM1, PARP10, SLC2A5, E2F8, CCRL2, DBH, STX2, ICOSLG
Column: mp201777x11.docx-0-NAME
Caption: Click here for additional data file

Paper: PMC5696105
